Gene lists read by software from the paper's tables and supplementary files (Rummagene). Names were converted to human gene symbols, whatever the organism studied; row order is not kept.

Genes (20): BRSK2 CAMK1 CDK3 CDK4 CDK6 CHEK2 EEF2K LIMK1 MAP2K2 MAP4K1 MAPK1 PHKA2 PHKB PIM2 PRKACA PRKD1 RPS6KL1 STK24 TNNI3K TSSK2
Column: oc7b00261.nxml--gene_name
Caption: 3c. From overlapping results of 3 reciprocal SILAC experiments, 23 protein kinases were identified (**Table 1**)  Identified Candidate Upstream Kinases of CREBCDK3STK24MAPK1PHKCDK6BRSK2TSSK2RPS6KL1TNNI3KPHKBCAMK1CDK4RPS6KA1 (p90RSK)LIMK1CHEK2MAP2K2PRKACAEEF2KMAP4K1PRKD1PIM2PRKYGSK3αAMPK

Paper: PMC5658758
